Paper: PMC3852085
Gene lists read by software from the paper's tables and supplementary files (Rummagene). Names were converted to human gene symbols, whatever the organism studied; row order is not kept.

Column: GRP2013-384057.nxml--Cytokine
Caption: (a) Anti-CD3 stimulationControlIL-1βIL-2IL-4IL-5IL-6IL-10IL-12p70IL-13IL-17AGM-CSFIFN-γTNF-α
Genes (8): IL4, IL17A, IL6, IL2, IL10, IL5, IL1B, IL13
